Gene lists read by software from the paper's tables and supplementary files (Rummagene). Names were converted to human gene symbols, whatever the organism studied; row order is not kept.

Genes (16): CILP2 CSPG4 COL12A1 COMP HSPG2 ACAN MATN3 FMOD COL9A1 LOXL3 COL2A1 SARNP BGN COL11A1 MMP3 CTHRC1
Column: 13075_2019_Article_2003.nxml--Abbreviation
Caption: A **2**  Proteins with expanded names plotted in Fig. 6cACANCOL2A1FMODBGNHSPG2CSPG4COMPMATN3CILP2MMP3COL9A1COL11A1COL12A1LOXL3CIP29CTHRC1

Paper: PMC6854651
